Gene lists read by software from the paper's tables and supplementary files (Rummagene). Names were converted to human gene symbols, whatever the organism studied; row order is not kept.

Genes (7): GAPDH, HMOX1, NOS3, ENG, SELP, SOD3, MT-CO2
Column: 12872_2024_Article_3870.nxml-Table_1-Antibody

Paper: PMC11020172
